Gene lists read by software from the paper's tables and supplementary files (Rummagene). Names were converted to human gene symbols, whatever the organism studied; row order is not kept.

Genes (70): ADA, ARTN, AXIN1, CCL11, CCL13, CCL19, CCL2, CCL20, CCL23, CCL25, CCL28, CCL4, CCL7, CCL8, CD244, CD274, CD40, CD5, CD6, CDCP1, CSF1, CST5, CX3CL1, CXCL1, CXCL10, CXCL11, CXCL5, CXCL6, CXCL9, DNER, FGF19, HGF, IFNG, IL10, IL10RB, IL12B, IL13, IL17A, IL17C, IL18, IL2, IL20RA, IL22RA1, IL2RB, IL4, IL5, IL6, IL7, KITLG, LIF, LIFR, LTA, MMP10, NGF, NRTN, NTF3, OSM, S100A12, SIRT2, SLAMF1, SULT1A1, TGFA, TNF, TNFRSF11B, TNFRSF9, TNFSF10, TNFSF11, TNFSF12, TNFSF14, TSLP
Column: medi-104-e45787-s001.xlsx-Table_S1_inflammatory_factors-Unnamed_37; medi-104-e45787-s001.xlsx-Table_S2-Unnamed_12

Paper: PMC12643595
